Paper: PMC9371970 (part 1 of 3)
Gene lists read by software from the paper's tables and supplementary files (Rummagene). Names were converted to human gene symbols, whatever the organism studied; row order is not kept.

Column: 41587_2022_1302_MOESM12_ESM.xlsx-ANOVA_significant-Genes
Caption: Proteins differentially regulated among all cell classes of the primary melanoma based on ANOVA analysis with a permutation-based FDR < 0.05
Genes (1887): PAPLN, SUB1, EXOSC10, CISD2, SH3BGRL3, CLPX, PLTP, CRYL1, HMGCL, PDXK, KHSRP, GTPBP4, ACY1, ZZEF1, DDX3X, FHL1, CYTH3, AKR7A2, TPM4, CAV1, XRCC5, GSTM3, TCIRG1, ASB15, HSPA8, ADH1B, ASMTL, KLC1, PML, EIF4A1, NCSTN, CNN3, LBP, DOCK1, NDUFA3, TPD52L2, TUBA4A, GSR, AP2A2, ICAM3, EIF4A3, GSTP1, CTNNA1, NUP54, THEM6, VPS26A, COQ8A, IARS2, FBXO22, NBN, RPL19, GFM1, PPM1A, PAK2, SH3BGRL, GFPT1, PSPC1, SLC25A24, ITIH1, CHD4, OGN, UBTF, AHCYL1, RPL38, FGG, SMARCC2, THBS2, RUVBL2, TFAM, PXDN, LONP2, COG6, HSPA1A, METTL3, NAGK, TOMM22, APOO, STARD3, CMAS, ACOT2, NLGN2, TIMM44, FBL, DUT, GPX1, RANBP2, SGCD, OSTF1, CORO7, SERPINF1, CHMP1A, RPS25, EPRS1, ISYNA1, ESYT2, ABI3, PC, RAC1, TMEM205, CYFIP1, VCAN, ARHGEF40, COMMD5, IRGQ, GNAI2, RRS1, TUBB2A, PI4KB, PDIA3, FARSB, GTF2H2, LAMC3, PSMD11, JARID2, MRPS2, APMAP, PSMD8, BIN2, WDR26, GATM, LSM6, SH3GLB2, SLC25A6, GALE, HPRT1, SNRPD1, MGST2, ACADVL, RALY, RPLP0, NID1, COX4I1, LNPEP, F9, ACADS, COL1A1, CEBPZ, LAP3, RAB2A, TEX10, HLA-DRB1, AGRN, EMC6, HP1BP3, MRPS26, NOLC1, CTNND1, CDK11A, C1QBP, PRUNE1, GRPEL1, PLOD3, ARL2, MELTF, PNP, PALLD, TACSTD2, CSN3, UTP18, GLTP, ACAT1, LMAN1, FERMT3, CLEC3B, ANKRD28, COQ9, COL15A1, RPL34, ANXA6, SRSF1, SORBS3, ITIH4, A2M, ABHD11, HSDL1, POLR1A, PTER, GPX3, ACTBL2, DHX36, RPL7, DYNLL1, PDLIM3, DCTD, ATIC, CALU, MTA2, NQO1, H1-0, EPPK1, PDLIM1, CSE1L, SH3KBP1, GIGYF2, DDX54, HP, S100A16, PAK1, HSPB1, SNX1, PHKA2, SLC27A4, MYO1C, GSDMD, ADH5, RPF1, CNN1, S100P, ASS1, CYRIB, CCT8, PPL, NLN, EPS8L2, CHMP3, BTF3, RIC8A, NPM1, SLC3A2, HARS1, ELAVL1, NFKB1, RPL23, KMT2D, SOD2, TXNDC5, PAFAH1B3, CORO1C, IQGAP2, NOL6, FABP7, EMILIN2, TIMM8B, RBM12B, RPL35A, CAVIN3, EHD4, AKR1C3, TAGLN, PITRM1, DIP2B, GAPDH, TRMT11, MRPL39, DOCK2, AAK1, ARHGAP1, GOT2, COTL1, WIPF1, MT-CO3, LAMC1, MTDH, SYPL1, LCP1, SUCLG2, MYADM, KRT6A, ABLIM1, CYP27A1, FTSJ3, APEX1, ESD, ACAD10, APOA1, APOH, SEPTIN8, WDR43, PRRC1, CRABP2, RPL27A, MRPL58, SLC44A1, RETREG3, SLC12A9, LAMA2, SCARB2, C3, EMC3, RABL6, DDX24, CIRBP, NONO, GPD2, ACSS3, HDHD3, SYNJ2BP, SACM1L, LETM1, COLGALT1, KRT14, MYLK, RCN3, CNDP2, CCT5, LEMD2, PHF8, NDRG3, ATP5F1C, PLIN3, CAPZA2, RPL12, MIEN1, MBD2, SF3A3, UBE2D3, ACOT9, MRPL17, HTRA1, IRF9, THBS1, STOML2, IMP3, ARHGEF2, NDUFS4, DDOST, IL18, RAB21, CKAP4, VWA1, GALT, TIMM13, MTHFD1L, SCRIB, SUCLA2, TNPO1, BASP1, UQCRC2, VAMP7, TRMT1, ANKS1A, EXOC4, GRSF1, PARP1, ARPC2, PSMD2, COL16A1, ALDH3A1, CCT2, MGAT1, MRPS34, NUTF2, SLC67A1, XRCC6, LY6D, GRHPR, RMND1, ALDH3A2, MYG1, EPHX1, DARS1, NDUFB6, CDH19, MATR3, RCL1, URB1, ATP6V1B2, HADHA, NFU1, CYGB, CPSF7, RHOT1, DHODH, WASHC5, TTYH2, HSD17B10, RAB27A, KRT3, ACSF2, TMEM201, ACO1, HM13, LMAN2, DNM2, PSMD12, PTBP1, SNX4, HNRNPD, CDS2, BYSL, CCDC90B, ASPSCR1, PGD, AP1S2, CRYBG1, GTPBP1, ARMCX3, HIBCH, RLBP1, COL17A1, DHX37, GAPDHS, COL2A1, LARP7, MT-CO2, SLC1A4, DHRS4, FH, RBP1, ABHD12, ITGAX, NDUFB11, PTPRA, GHDC, FKBP10, RRP1, APOA2, CD70, PSME1, EIF4G1, CRTAP, CP, PPIL1, TBL3, SERPINB4, NOP10, ELOC, SERPINB9, VARS2, CEACAM1, DAG1, ZNHIT2, LOC102724023, ANPEP, PDCD4, ATXN2L, KIAA1217, NHLRC2, RDH11, NUAK1, SLC7A5, PKP3, EMG1, POLDIP2, MLPH, ETFA, TRIM29, ENDOG, SERPINB5, CNP, CSTF3, MAPK3, GALK1, TUBB, SEPTIN9, JPT1, COL21A1, MAPRE1, RACK1, SPATA20, CUTC, KRT6B, GHITM, FBXO38, CBX4, COX7A2L, CLIC1, QDPR, DNPH1, PPP3CA, NASP, ACSL1, ADSL, AUH, ATL3, LNPK, EBNA1BP2, SORD, KRT37, EPHX2, GLUD1, INF2, FSCN1, MAP2K5, ISOC2, COMMD10, SOD1, PDP1, DDX6, NDUFS2, SPOUT1, DHX9, TSPO, ECPAS, EIF3A, EIF5A, ORM2, S100A1, HPGD, TOMM40, WDR75, DDT, ADPRS, HK1, PHLDB1, MLYCD, ACTB, TLN1, DCTN1, ENO2, KRT4, COPG1, FBLN5, PI4KA, AFG2B, PUM3, CCDC9, TUBA1B, CRIP1, PNPT1, NSF, RPS6, COX5A, PSMA5, PFKP, KREMEN2, MMAB, MRPS23, COL12A1, DNAJC13, CD44, BUD23, PPP2CB, GLRX, ITGA2, TAP2, CCDC6, RPL29, MECR, TPI1, C8orf33, GNG12, KRT15, EZR, TMEM231, EMC1, ASCC3, DLST, DHRS7, HPCAL1, MCM6, PRDX4, DAP3, UGDH, SLIRP, PFKM, PELP1, UGP2, IGSF8, JUP, NOP58, LRPAP1, ATP2A2, RPL7A, RBMXL1, FASN, LGALS3, STK10, P4HB, PGK1, HRG, RETSAT, ZNF512, CD63, H6PD, URB2, C9, COL18A1, PIGS, RAP1A, ALOX15B, TRIM5, QKI, VWF, RRAS, CAP1, TPM3, EMD, SLC25A11, SNW1, HSP90B1, MTIF2, MAP4, VAMP8, TOP2A, PYCR2, LAMB1, PCK2, RRP12, FLII, ARF6, RAB13, NPTN, PPP1CA, SMARCE1, TGFB1, MAOA, HYOU1, TOP1, SNX8, ITIH2, CNOT12, RPN2, CAPN1, VAMP3, SND1, EIF3H, DDB2, IGF2BP2, LGALS7B, SRSF6, APOE, SUN1, YWHAG, MYL12B, DERL1, STXBP1, DUSP14, RPL18, NCEH1, PRKCD, TMEM160, RPS8, UTP6, LOC102724594, CCDC50, VCP, C5, PDCD10, BCKDHA, DDX47, CLYBL, VAV1, FLOT2, MTOR, C4BPA, RAP1B, SUMF2, S100A14, ARHGDIB, ITGA3, RTN2, BCKDK, QPRT, FAT2, MRPL19, RAB11B, ANXA5, KRT83, PGRMC1, NDUFA11, ABI1, MRPS9, HNRNPA0, AKR1C2, DPY30, CBR4, TBC1D4, OTUB1, KIFBP, STX8, MYBBP1A, CPVL, SNRPE, PTK7, FN1, KRT76, DCTN2, IMPA1, AK3, DNASE2, HNRNPA1, RBM28, SLC2A1, ANXA2, CYBB, WNK1, RBM12, NADK2, ACAA2, CCDC137, MTCH2, MRTO4, ATP6V1H, ALDH5A1, SPTAN1, ATP5MG, IMPDH2, ZNF638, SPTBN2, CPQ, COL6A2, AK2, ETHE1, GLS, DSC3, MAN2B1, RPL36AL, NECTIN1, UQCRC1, FN3KRP, PPP1R12A, MAP7D1, SUN2, PDHB, NOP9, STX4, GANAB, CTNNB1, RPL8, NDUFV1, PSMB8, TOR1AIP1, HVCN1, CCT7, ALB, NT5DC3, ACO2, FKBP9, API5, APCS, DDX27, PABPC1, RASA1, RAB35, FUNDC2, SF3B1, RALA, SNCA, OSBPL10, STK26, CAPN2, RBM15, NUCKS1, HNRNPK, SSBP1, DCK, NNMT, CEPT1, RBM25, STIP1, DLD, NDUFAF3, SEPTIN2, VARS1, GUSB, GNAI1, PRPF8, S100A9, RPL26, ZNF207, EML4, NDUFA9, DBNL, AGK, ALDOA, CAT, G3BP1, PGRMC2, IMMT, SEPTIN7, RPL10A, PDHA1, DOCK7, NIBAN2, MAN2C1, HNRNPA3, BCS1L, SNRNP200, VAT1, CAND1, NAP1L4, AP1G2, ACTN4, DHX30, CFB, PYM1, SUMO1, ATP5F1B, ACAD8, DTYMK, LIN7C, S100A2, RBM34, NAPA, SNX2, PDCD11, CPOX, MCM5, DAD1, CPT1A, TRIM47, MRPL37, MVD, DDX21, TXNL1, UBE2N, COL6A3, CTSG, GLRX3, GRK2, ARPC1A, ATP5F1D, WDR81, VTN, EIF2S1, ETF1, CFD, H1-4, PRKDC, SLC25A13, CD109, GART, IQGAP1, AHNAK, COMT, MRPL11, COL1A2, GPC1, MSN, ERP29, C4A, RPS14, WDR12, PPP2R2A, LAS1L, BCAM, PPP2R1A, SURF6, CNOT1, RAP2B, AKR1A1, NPEPPS, KDM3B, TNC, FTH1, PSMB10, RAB5C, PLOD1, CORO2B, SMYD5, SERPINA3, SEC23IP, RHOG, NAPRT, CD99, ALDH4A1, DDX5, ENO1, DYNC1H1, VPS35, SRP68, OLFML1, PRR14, S100A4, AP2A1, ATP5F1E, MIPEP, MRPL21, RSL1D1, C8orf82, ABCB8, NUP155, RTN4, VWA5A, TBC1D17, FMOD, C1QB, CEP170, FUBP1, PEPD, KPNB1, MYOF, NAIP, ETFB, GDI1, LANCL1, SON, PDPR, PPIB, NAA15, USP5, GSTO1, ATP2B4, NUP35, PGM1, ANXA4, PTGR3, NCKAP1, PRPF3, MYH11, NAP1L1, ECI1, DIABLO, STAT2, BAX, SBSN, NOC4L, EMILIN1, NOP53, NTPCR, RBM39, SERPINC1, IQSEC3, COX5B, C1QA, SERPINB6, VCPIP1, SNTB1, ADISSP, RFT1, MFF, RAB32, NOC2L, ATP1A1, LASP1, AHCY, TRAP1, ETFDH, STK4, EARS2, BLVRA, TUBG1, RRP15, SLC38A12, CNN2, HADH, LMNB2, RPS3A, MSRB2, COX7B, MRPL23, ASL, CLTB, NCLN, CELF2, LMNA, ANXA8L1, BPNT2, TUBA1A, HIBADH, SLC27A1, OAS3, SRSF9, UBE4A, ERAP1, IVD, MINPP1, SNRPA1, RPS19, VDAC1, DHX15, SYMPK, HEATR1, ARPC4, COL5A1, BSG, RPL30, PSMA1, SMCHD1, SDCBP, TRAPPC1, SAMHD1, PGM2, HACL2, PSME3, RB1CC1, HSPA9, EEF1A1, PPIA, AHSG, MRPL38, ASPH, AGT, TBC1D15, COXFA4, SAFB, PRR12, MLEC, GNB1, ORM1, PHB1, SH3GLB1, HNRNPH3, PMPCB, HLA-A, NUP210, PSMA3, LAMC2, PITPNB, NSA2, RFC5, MAPK1, CHCHD3, HSD17B4, DSG3, HLA-E, GBE1, CTHRC1, CTBP1, TXNRD2, AKT2, SFXN1, CALD1, PCBP2, RPS15A, GDF15, LAMA5, ILF2, AARS2, HSPA5, HAGH, CRNKL1, RPL13, ATP1B1, RPL31, FDXR, TXNRD1, SPN, MRPL10, XRN1, SEPTIN11, ECHDC3, MAOB, DSTN, HLTF, NDRG2, RPS4X, ATP5PO, ARMC10, SMU1, TIMM9, PSMC3, CALML5, NDUFB10, CCDC86, EFEMP1, XPNPEP3, ABCC1, PLG, LSS, MRPL50, KRR1, ALOX5AP, MARCKS, PLBD1, NDUFA6, RPL15, RANBP1, CAPZB, UBA2, ECM1, NDUFA10, POTEE, RPF2, MX1, F8A3, HRAS, VPS4A, DCN, MYL6, IDH3B, CPNE3, AKR1B1, GC, HNRNPM, SPECC1, DDI2, TAPBP, CAPZA1, WARS2, UBE2V1, EEF1D, HADHB, GNA13, PKN1, SMNDC1, EVPL, CAMK2D, GPNMB, NIFK, KRT79, SOX13, DECR1, NOMO2, FBN1, ELN, DPYSL3, VPS4B, RNH1, HPX, PHGDH, ABCD1, PTPRC, CORO1A, HLA-DQB1, TBCB, SLC30A9, RNASEH2B, ATP5F1A, GDI2, AMPD2, UQCRQ, RBMS2, BFSP2, BPHL, RAD23B, ERGIC1, C11orf98, AEBP1, KHDRBS1, SRRT, PSMB4, LRMDA, ZYX, LYZ, SQOR, HMGA1, ACSL3, TUBB6, CYC1, SLC25A5, COL5A2, SNRPB, DYNC1LI1, DBI, CD47, C1S, RAB6A, PRELP, NIPSNAP3A, PDLIM2, ACTR2, CALML3, CRYZ, SNU13, CKMT1B, MYO1D, PKM, DDX10, ALDH18A1, LAMB3, PSMA2, ACSF3, ANXA7, PDK3, CST3, PSMD14, HSPG2, VCL, TUBB2B, HLA-DRB3, RPP30, CFH, SEC16A, NDUFB4, MFGE8, EIF5B, OAT, RPS11, PIGK, TMED9, LRRFIP1, SRP14, CAPNS2, UGGT2, RPL35, MRPS28, EML2, YBX1, CARD19, IMP4, RBM3, COL5A3, SFPQ, CA2, CDH13, FAHD2A, SLC25A23, SERPINH1, NES, ARHGDIA, PIP, EXOSC6, LONP1, QTRT1, GORASP2, VPS33A, TPPP3, CFL1, EIF2B4, RPL22, YWHAZ, MYO1G, EHD1, GIMAP4, CCAR2, PRDX3, ELOB, PLXNB2, HTRA2, PNPLA6, CSTF2, TWF1, MTHFD1, ITPK1, APOB, NDUFB9, ACOT7, DDX56, SYNGR2, PPP1R13L, CEP170B, STOM, SEC11C, GPI, SRP9, NF2, RAB10, LTBP1, NNT, TAP1, BDH1, MAGED2, TIMM10, ANXA11, MRPS7, SDHB, PARK7, DCPS, SRSF3, COL14A1, SLAIN2, CYB5R1, PTPN6, NDUFB5, EEF2, LACTB2, APOBR, MEPCE, ATXN10, H2AC21, NUDT19, DIAPH2, NUP93, MYO5A, AP2S1, ALG1, SUCLG1, APOA4, HSP90AB1, NAT10, NDUFA13, PDSS2, MOV10, PTCD3, TNS1, PFAS, SEC63, AZGP1, PGLS, PRKAR2A, DCLK1, MARCKSL1, CLU, ALDH1A1, SLC75A1, SART3, SACK1H, OSCP1, NARS2, KIF5B, SLC27A3, EWSR1, PTPRE, DNM1L, BOP1, TIMM22, NUDT5, CDIPT, BAZ1B, PWP1, TTR, MAL2, SFXN4, POSTN, HMCN1, PDIA6, LUC7L3, WFS1, GGH, ATP13A1, IDH2, AOC3, COX20, CAVIN1, MAVS, MATN2, PFDN6, RPS16, TMSB4X, ASAH1, ARPC5, ATP6V0D1, PPAT, MRPL27, KRT17, SEC11A, FABP5, CSTF1, OLFML3, NOP16, CYB5R3, YLPM1, DNAJC11, NLRX1, PSMB2, RIOX1, DARS2, DEK, ACTC1, AP1G1, S100A10, IFI35, IDH3G, RPL7L1, C1QC, DKC1, TCERG1, TKT, ADK, EEF1G, COPA, LYPLA1, CALM1, EPB41L3, COL28A1, BAIAP2, RAB7A, SPRY4, ECH1, ALDH9A1, CPS1, PSMB9, TYMP, PRDX5, NUCLEOLIN, POF1B, KYAT3, ACOX1, GCDH, PIR, AHNAK2, LSP1, EIF2S3, LRPPRC, ME2, ACTR1A, ROCK2, ABHD14B, AIP, PPA1, COL6A1, CREBRF, PLS3, ENDOD1, MCCC2, HNRNPR, KRT19, AK1, PGAM5, LDHA, SEC23A, ACYP1, COX6B1, SREK1, GCN1, CLTC, ILF3, H2BC1, LYAR, ALDH6A1, SARDH, CORO1B, HDHD5, AP2B1, COX6C, SERPINE2, DNPEP, ADSS2, WDR46, FUS, MRPS10, GIMAP1, HSD17B8, ATAD3A, CKB, RBMX, SPTBN1, TRIM25, CDH1, USP11, ADGRG1, PYGL, NAGA, TXNDC17, TMEM97, RCC2, RUVBL1, PITHD1, SERBP1, PHB2, SMIM20, TUBB4B, PRXL2A, NENF, TPP1, FLNB, AIFM1, PYROXD2, ESYT1, LSM3, DNAJA3, BZW2, H1-2, VASP, CTSC, PGAM1, SNRPD3, EVL, MRPL46, CRYAB, TMLHE, IPO9, DDX39B, CRAT, SFN, ATP6V1C1, MRPL4, ANP32A, POLR1D, SERPING1, H1-5, CPA3, MRPL43, OXCT1, CSPG4, KRAS, RPL4, AP2M1, UBAP2L, RNPEP, PEBP1, FMNL1, RMDN3, LAMP1, ANK2, POLG, KCTD12, SMARCA5, RTCB, NUMA1, TARS2, TPSB2, COPB2, MRPS27, SOD3, PACSIN2, MRPS25, ALDH2, RAB5B, LAD1, FBLN7, ACTA1, RPSA, MSH2, SYNGR1, CSN2, EHD2, GRB2, LRRC47, ITGB4, PRMT5, RENBP, SSR4, VIM, NPM3, AFG3L2, GNA11, FAH, TCEA1, CIAPIN1, MVP, AMDHD2, EGFR, CD9, ACADM, GLIPR2, NHP2, NUP43, MYO18A, CPNE1, PCBP1, MRPL18, TRIM4, CDK2, TAX1BP3, PIK3CD, HBB, NUP160, SERPIND1, KRT7, NDUFV2, CSDE1, ECHS1, LAMTOR1, FBLN1, CYCS, UBAC2, RAB11FIP1, NUP205, FGB, C8G, MEMO1, IMPA2, TPP2, ATP6V0A1, RPL27, CTSZ, ATP6V1A, CSNK2A1, RRBP1, CTBP2, CAST, YWHAH, ALDH1B1, EIF2B3, RPN1, TF, DSP, COPB1, CTSB, TOMM70, TUFM, NDUFS7, TPR, NDUFS1, SF3B3, WASF2, KRT16, GLUL, RAC2, SNAP23, STAT1, MYEF2, ARF4, TRPV2, NME2, NDUFS3, LGALS3BP, ANXA3, AHSA1, GAR1, PTGIS, PPAN, LCLAT1, BCAP31, RPS6KA4, PKP1, SLC35B2, UBLCP1, ISCA2, ACSS1, SPART, PON2, KRT5, CTSD, C11orf68, CRKL, RNF213, LIMA1, TSNAX, ATPAF2, ISOC1, C11orf96, BGN, HNRNPL, PMPCA, HCLS1, SCIN, COL6A5, RRP9, PFN2, CHRAC1, PTDSS1, ARPC1B, COL7A1, MAD1L1, GNAI3, THY1, TAGLN2, EFHD2, RPL23A, ITGB1, MRPL24, SLC25A22, S100A11, PCCB, RPS13, GNL3, RPL6, PCYT1A, LPCAT2, DYNLRB1, SAG, HBA1, PLD3, DCAF6, TNXB, TIMM50, SLC25A3, NHERF1, RPL13A, TMED10, HNRNPU, SNAPIN, KRT31, LAMB2, ERCC2, PAXX, CSRP1, UTP4, DNMT1, MBLAC2, IFI16, EPS15, S100B, ZRANB2, CSK, TRIM28, TRAPPC3, ATP1B3, S100A13, GCA, PA2G4, CBR3, FXR1, SFXN3, DDX31, CDC37, GNAS, GSN, LAMP2, TCP1, RABIF, DPT, ITGA6, TGFBI, COL4A2, NOP56, FLOT1, NOP2, SET, STAB1, IDH1, COA3, DES, RPL24, MPDU1, SWAP70, RPS3, GPR143, KNG1, SYNE2, COL4A1, TIMM23, SELENOH, TRA2B, PFKL, TMX1, LMNB1, LGALS1, AGL, MACROD1, LAMA4, PSME2, HSPH1, ARPC5L, RPS9, BRIX1, ATP5MF, LOXL4, CD74, GSS, KRT84, DLAT, VDAC2, PAPSS1, CAPG, MX2, YWHAB, MDH2, AARS1, CPSF6, RPS6KA3, PDLIM4, PBRM1, RPS18, ARHGAP45, OPA1, MRPL14, MTX2, HSP90AA1, RPS26, PLEC, RPL36, PEF1, L1CAM, ANKFY1, CTTN, DMKN, FTL, LGALS9, FGA, GZMK, PTGES2, NRM, ATM, INPP5F, OGDH, CALR, AP1B1, LAMA3, NDUFAF4, EIF6, STING1, SRI, MRPL15, B2M, HACD3, SEPHS2, HSPD1, RPS2, HSPA12A, MGST3, USP14, CLPP, HLA-C, UBA1, A1BG, NIPSNAP2, APRT, RPL14, OXSR1, HMGN2, SORT1, WDR1, MON2, JCHAIN, CLCN7, FLNA, TMEM33, PRKAA1, NUP88, QPCTL, CANX, GIT2, STX7, F12, NIPSNAP1, FMR1, RPS7, NAMPT, SARM1, THNSL1, MAP1B, SDC1, CAD, LBR, NID2, AGAP3, METTL9, RPS10, ITPR3, RPL5, TRADD, F13A1, PCYOX1, CSNK2A2, HMBS, SF1, SERPINA1, TUBB4A, LUM, DST, WDR91, HSPE1, ITGB2, HSD17B12, HDLBP, ACTN1, G6PD, HNRNPA2B1, PES1, LYPLA2, CCT3, SDHA, RAE1, COL3A1, UBB, S100A8, DCXR, PTMA, PFN1, CTNNBL1, CLASP2, SRM, PHF3, PRKAR1A, MRRF, DCT, MCCC1, HLA-DRA, PFDN2, NDUFS5, LSG1, PDCD6IP, TPM1, LRG1, DYSF, NFS1, EIF3L, SRSF7, DPYSL2, KHDRBS3, MYH9, RBM17, PRDX1, LARS1, LLGL1, DPP3, DEPTOR, IL16, HNRNPC, IGSF3, SLC25A1, TFRC, NDUFB1, TOP2B, CERS2, ATP5PB, DDAH2, MRPL12, ALDH1L2, RTF1, STMN1, TARS1, SRPX, STAT3, HEXA, DDX17, DCTPP1, AMBP, TJP1, NDUFB8, AGO1, PYCARD, CD14, IARS1, UQCRFS1, EXOSC5, RFC3, COQ7, CHMP4B, AIMP1, ALDH7A1, IDH3A, ZC3HC1, ACTR3, ARPC3, MACROH2A2, ABHD10, SEC22B, GYS1, FBLN2, MAP2, CPT2

Column: 41587_2022_1302_MOESM12_ESM.xlsx-ANOVA_significant-ENSG
Caption: Proteins differentially regulated among all cell classes of the primary melanoma based on ANOVA analysis with a permutation-based FDR < 0.05
Genes (1792): IQGAP1, ITIH2, SOD1, DPYSL2, NDUFB11, CPT1A, ZNF207, FBXO22, QPRT, KRT6A, VTN, TMEM97, NCKAP1, GUSB, H2BC1, ARHGDIB, ATP5F1B, FLOT2, PSMB4, RABL6, GHITM, AP2A1, GCN1, S100A2, NDUFS5, OGN, GATM, PDHB, STAT2, VDAC2, ARL2, ANXA7, HNRNPM, LIN7C, SERPING1, MOV10, DPYSL3, NDRG3, PPIA, SDCBP, NDUFS7, DPT, PDLIM2, COL7A1, VAMP8, PYCR2, ETFB, CCT7, ATP6V1A, SPTAN1, HDHD5, PHB2, HNRNPU, APEX1, TAGLN, CBX4, LETM1, SLC27A4, CARD19, TIMM44, SF1, AKR1C3, KIAA1217, RPL5, PGM2, ARPC2, AP1G1, PTDSS1, LMAN2, HK1, ATXN2L, GDI2, ARPC5, GIGYF2, SDHB, SLC25A1, COX4I1, COL2A1, YBX1, PCCB, C4BPA, VPS4B, GCA, CBR4, EMILIN2, ACO1, COL1A1, LANCL1, ITGA6, OXSR1, EWSR1, COX20, SERPINB6, DNPH1, SERPINE2, NDUFB4, CRNKL1, SCARB2, CAD, TMED9, DARS1, SUN1, QTRT1, SRRT, FH, TIMM13, PLTP, NID2, KRT79, CREBRF, LIMA1, RAB21, EPHX2, SYNGR2, PCK2, PIK3CD, MX2, HDLBP, ANXA6, MRPL19, FABP5, BIN2, PHF3, ANP32A, A1BG, TRIM5, HNRNPH3, LMNA, PFN1, DDX5, RPL14, VWA1, SLC25A24, CLTC, LPCAT2, ALB, C1QA, HNRNPL, S100A4, RPS13, ABCB8, DSC3, MRTO4, FARSB, SRP14, PSMA5, SAMHD1, NUP93, EVPL, MBD2, LAMC1, LCLAT1, MTARC2, MAN2C1, HADHB, SET, SLC25A22, RPL23, C1QB, NAGA, KYAT3, TRPV2, SLC25A5, COL6A1, SEC23IP, THY1, MRRF, MTIF2, RAB27A, WASF2, AP2S1, GARS1, RPL27A, UBB, ZNHIT2, MARCKSL1, SRSF9, WDR81, RPL36, P4HB, CRYBG1, RUVBL1, CALU, EARS2, AIFM1, BZW2, ANKFY1, AHSG, H2AC21, WASHC5, ASS1, RPS11, PSMC3, USP11, OXCT1, HADHA, EIF2B4, COXFA4, ACTR3, CALD1, ELN, MYO5A, NDUFB6, NDUFB1, LAMA2, RRP12, MDH2, ATP5MF, TXNL1, HPGD, DAG1, PXDN, CPQ, LRG1, SH3BGRL3, TEX10, PDCD11, ISCA2, SEC11C, PITPNB, RAP1A, ACO2, POF1B, HNRNPA2B1, EMG1, PCYOX1, FN1, CPSF7, ECHS1, AARS1, PNPT1, CNOT1, TPM4, HARS1, DOCK7, STK10, KMT2D, KHSRP, SFXN3, NARS2, DNAJC11, NDUFB8, FTSJ3, MRPL27, RABIF, ACTC1, RNPEP, TBC1D17, ESYT1, CEP170B, GPD2, COL3A1, GORASP2, DPY30, UQCRFS1, SLC35B2, CP, CYTH3, PSME2, LUC7L3, SPART, RAP1B, C1QBP, TPP1, LSM3, HSD17B10, TRADD, VAMP3, HMGN2, FMOD, EMC1, MCCC1, NIPSNAP3A, DHRS4, MYO18A, MRPS34, COX7A2L, GZMK, CIRBP, BCS1L, XRCC5, MGST2, CDK11A, SLC25A6, DYNLL1, SEPTIN2, CHMP3, PPP1R12A, EIF2S3, DBNL, CORO1C, SLC44A1, ADH5, CISD2, NDUFB9, COMMD5, PPP1CA, RPL23A, ADPRS, RRP15, PYCARD, PRRC1, TRIM4, MAL2, CDS2, CPT2, GAPDH, DHX9, C8G, RANBP1, GYS1, TPSB2, TUBA4A, ADSL, UBE2V1, ATP5F1E, MLYCD, PC, PDK3, CCDC50, APOO, AKR7A2, HLTF, ABI3, PTGES2, GNB1, LOXL4, ME2, TRA2B, PIR, ABI1, SLC25A11, S100P, CNN1, UBA2, UQCRC2, COL4A1, CTHRC1, GHDC, SLC27A1, PLS3, PRKCD, PPA1, PFKP, KNG1, ACSS3, TRIM28, RAB11B, ACOT2, PDCD4, PRUNE1, RPN1, GFM1, KRT4, ERAP1, DDB2, ARF4, MYH9, RTN4, CYGB, MYL6, KRT83, SEPTIN9, SUCLG1, TBC1D15, UBAP2L, SELENOH, SRP9, CYCS, MFGE8, COPB2, SNCA, COL6A5, COTL1, MGST3, AKT2, SRPX, HIBADH, RB1CC1, CELF2, LRRC47, MCM6, RPL27, PACSIN2, COLGALT1, PFN2, KIF5B, GGH, NF2, AHSA1, GSR, LYPLA1, DIP2B, DHRS7, POLG, CNN3, MPDU1, MRPS2, AARS2, GAR1, HSP90AA1, MVP, SMARCE1, GSS, CRAT, CTSZ, NOP16, GPX1, DCXR, NUDT5, MRPS10, MRPS26, SUCLG2, HTRA1, CTSC, FBLN5, PAK2, MGAT1, LAMP1, KRT17, MRPL50, CPS1, EHD1, PSMD2, ARPC3, SNW1, RBMX, LAMB3, MAPRE1, SBSN, DOCK2, COL14A1, IDH2, MAPK3, DNPEP, EXOSC5, TNC, GNA13, SART3, RRBP1, NDUFS1, TPD52L2, ATM, TRIM47, SWAP70, PKN1, STX7, RBM15, ATP6V1H, PPP2R1A, PRDX5, DCLK1, PRKDC, CCT8, PRXL2A, MYEF2, EXOSC10, FBXO38, TBCB, SRSF6, STIP1, ISYNA1, DNMT1, RPL13, G3BP1, DYSF, IMPA2, DECR1, DYNC1LI1, LOC102724023, CTTN, NPEPPS, PYM1, GIMAP4, CLCN7, CORO2B, THEM6, RPS8, PTPN6, EGFR, HSPE1, PDLIM4, CNOT12, NFKB1, TCEA1, EPHX1, EIF3L, RAP2B, CSPG4, PTK7, LACTB2, LBR, AGT, TUFM, SMIM20, RRAS, ESD, PAPSS1, VAV1, BPNT2, NDUFAF3, TKT, DEPTOR, MARCKS, DNM2, ELAVL1, GSTP1, NONO, PGLS, H1-0, ALDOA, EPRS1, IARS2, NQO1, ALDH1L2, ALDH18A1, MTHFD1, CCDC6, ATL3, SMNDC1, DDX54, WDR75, PGRMC2, RPL4, C3, PYGL, ATP5F1D, ALDH6A1, COPB1, COA3, FTL, BFSP2, UTP18, RFC5, NAMPT, VCPIP1, ABHD11, SF3B3, CBR3, PFKM, MYO1G, ARMC10, AOC3, TRMT1, NUP43, DAP3, GPC1, LSS, ATP5F1C, PKP1, AP2M1, PUM3, YLPM1, LGALS1, H1-4, PELP1, MRPS27, RMDN3, EMC3, MAVS, CDK2, FHL1, RMND1, ATP6V1B2, PRKAA1, GAPDHS, SNX4, MAPK1, NCLN, ZYX, TUBA1A, SH3BGRL, VPS35, TSPO, RPS19, YWHAH, SERBP1, EXOC4, MYLK, COL21A1, RALY, C11orf96, AFG2B, LGALS3BP, ALDH5A1, HSPD1, H1-2, APOA4, ITGB2, SMU1, RRP9, AP1G2, TYMP, CDH13, RBM12, PPIL1, YWHAZ, AP1S2, HSDL1, BUD23, DDI2, DLAT, GNL3, APOBR, FERMT3, NHERF1, ABHD14B, ECI1, UBTF, CTBP1, APMAP, FDXR, ACAA2, NBN, PEBP1, COMT, COL5A1, SNTB1, SOD3, RPS15A, IMMT, CYFIP1, DNM1L, FTH1, GCDH, GLUD1, ACTA1, GNAI1, WDR91, ATP6V0D1, OSTF1, NCEH1, PAPLN, BLVRA, RPF1, CMAS, TIMM23, CD9, CCT5, STXBP1, PPP3CA, TOP1, MECR, CSK, LGALS9, RPS16, NUTF2, LMNB2, THBS1, APCS, RUVBL2, FASN, SH3GLB1, TUBB4B, OPA1, COL17A1, BSG, HDHD3, SLC1A4, RPL8, NDUFV1, OLFML1, MAP2, TSNAX, TRIM29, CCAR2, OGDH, GLIPR2, IDH1, ACTR1A, QKI, CD70, HPCAL1, SUMF2, RTN2, EHD4, TMEM201, SFXN4, CTBP2, RAB35, KCTD12, NOC4L, RBP1, ACTN4, EIF4G1, HNRNPA0, SLC3A2, DLST, ARHGEF2, CDH1, FAT2, COL16A1, WDR26, DCTN2, MMAB, LAMA3, LCP1, RPF2, RSL1D1, EPB41L3, ATP2B4, ISOC2, IFI35, GRB2, ENDOD1, CLPP, S100A11, JARID2, S100B, NUP205, RAB7A, GPX3, F12, EML4, GNG12, TXNDC17, SLC2A1, KRR1, ALDH3A2, NFU1, ATIC, LYPLA2, RPL24, MTCH2, NLN, ERGIC1, FLII, SERPIND1, SPOUT1, COL4A2, NOP9, SLIRP, ATP5PO, RPLP0, ASPSCR1, MSH2, APOH, ANXA5, ENO2, ATP6V1C1, TRAP1, EMC6, KRT19, CSDE1, ITPR3, STING1, COQ8A, SREK1, FXR1, COX6C, MRPS9, ASL, TBL3, MTA2, FUNDC2, LYZ, PLD3, CEPT1, CNN2, AGL, TUBA1B, ARHGEF40, NUDT19, TMEM33, TAGLN2, SNAPIN, CRYL1, C1QC, SORBS3, PSMD12, TXNRD1, LYAR, MACROD1, UGGT2, RPS26, HCLS1, TIMM50, CYBB, PDIA3, LEMD2, ECPAS, UBAC2, BCKDHA, ACSL1, ATP5PB, NAT10, APOA1, IL16, ANKS1A, TUBB2B, TUBB2A, MAP2K5, LAMC2, MRPL38, ASB15, GRSF1, ASAH1, SRSF1, DOCK1, METTL3, MYOF, ACOT7, PTGR3, A2M, MAP7D1, SERPINC1, PHKA2, STMN1, LNPEP, RBM34, HNRNPA1, CCT3, PBRM1, NOP2, LAMA4, CSNK2A1, WFS1, KHDRBS1, TIMM10, SARM1, GNAI3, TPPP3, STAT1, DYNLRB1, COL5A3, RAB5B, RPL15, COL15A1, RPL6, ARPC1B, WIPF1, LAMA5, LBP, RPS6, SLC75A1, NECTIN1, URB1, FBLN2, GPI, RPL26, IRF9, BCAP31, PHF8, SF3B1, TAX1BP3, ACYP1, HNRNPC, PKP3, RAE1, ABHD12, PON2, NDUFS4, KRT7, TRIM25, ZRANB2, BAX, HNRNPD, NOL6, MYADM, PLBD1, PDSS2, ATAD3A, RALA, CD99, SUN2, DSTN, IMPA1, EIF3H, PPL, IMP4, ECHDC3, APOB, LARP7, DIAPH2, UGP2, PSMD14, CNP, ILF2, HSPA12A, ATP1B3, XRCC6, MINPP1, IDH3G, TCP1, STK4, TFAM, CCT2, SERPINB9, PDXK, ENDOG, RAB6A, IRGQ, ANXA4, LMAN1, ITIH4, ARMCX3, PGD, IDH3A, C8orf33, CAVIN3, ATP13A1, VIM, COX5B, SH3GLB2, CST3, PFKL, RAC1, SNRPA1, CTNNA1, VAT1, AMPD2, RBM25, DCTN1, SEC23A, ATP2A2, AHCY, LASP1, SFXN1, ACOX1, CERS2, RPL29, CIAPIN1, HTRA2, SH3KBP1, ILF3, TOMM22, SNRPB, LRPPRC, CEBPZ, LAP3, ZC3HC1, CAND1, C11orf98, SYPL1, DEK, C1S, ACSS1, HSPH1, RPSA, APOA2, WDR1, SSR4, BAZ1B, NOLC1, ADGRG1, DDX3X, ANXA3, ETHE1, RAB10, TIMM9, SUMO1, CYC1, NUMA1, NUP160, DHX36, EIF3A, CSRP1, NAGK, MRPL58, DYNC1H1, SQOR, NLRX1, PSMD11, NDUFS2, PGAM5, CD44, SUCLA2, SPECC1, MON2, PPP1R13L, HP, KRT6B, STARD3, RBMS2, MTDH, SCIN, MTX2, TGFBI, ACSF2, DDX31, CAPZA2, MAOA, PEPD, LAMB2, PES1, PDP1, HPX, IVD, CSTF3, ACADVL, SEC63, MYO1D, SFN, PRMT5, MTOR, RPL18, TUBG1, SCRIB, CALR, C11orf68, EIF4A3, ASPH, CSNK2A2, LRRFIP1, SEC22B, PTER, NIPSNAP1, NLGN2, CTNND1, SLC12A9, HMGCL, RTCB, HSP90B1, SERPINB5, CTNNB1, NAPA, NSA2, ITGA2, S100A16, PDLIM3, SRP68, SRSF7, EBNA1BP2, ALDH3A1, SNX1, GNA11, CCDC90B, CFL1, OTUB1, SNU13, FGG, ITIH1, DCTPP1, DHX15, LLGL1, KRT3, STOM, TPR, ALG1, HIBCH, PYROXD2, FUBP1, PCBP2, S100A9, NID1, LNPK, XRN1, ARF6, NUP155, PALLD, ITGA3, NHLRC2, ABCD1, EVL, ARPC4, EIF5A, TPM1, AP2B1, KRT16, CORO1B, PWP1, CEACAM1, ESYT2, RPL22, HNRNPK, PLEC, LAMTOR1, DDX6, CSTF1, FSCN1, PLIN3, CLEC3B, PSMD8, MRPS28, PIGK, HSD17B12, USP5, CAP1, ACSF3, GC, DCN, SRM, TACSTD2, ASMTL, VASP, PSMA3, LAMP2, RPL38, ACTN1, CRYAB, SEPHS2, ROCK2, RBM39, CD63, CSE1L, EHD2, ORM1, COL6A2, CYP27A1, QPCTL, MRPS7, SEC16A, RACK1, SEPTIN8, PDLIM1, ATP1A1, HMGA1, CKB, MAD1L1, MRPL23, SERPINF1, RAD23B, DARS2, LDHA, BYSL, LAMC3, CANX, LTBP1, DDX56, AHNAK, NDUFAF4, YWHAG, NDUFB10, RPL34, ACOT9, TGFB1, SGCD, RPS14, HPRT1, GALK1, ITGB4, CDC37, SEPTIN7, CTSD, NUAK1, ACAD8, HBB, PDIA6, BAIAP2, GBE1, TARS2, CLYBL, AEBP1, NDUFB5, RPP30, CAV1, KRT84, F9, FAHD2A, IFI16, MRPL43, AGAP3, CSTF2, TRAPPC1, HSD17B4, KRAS, LSG1, GRPEL1, ANPEP, CAPZA1, RPL36AL, CORO7, MTHFD1L, PPIB, AHNAK2, RAC2, NOC2L, KHDRBS3, DDX47, CD47, VWA5A, NIFK, NPM3, CLASP2, CHMP4B, PPM1A, FUS, RPS6KA3, SERPINB4, MLPH, RPL35A, COX6B1, ZNF638, HP1BP3, GPNMB, EIF2B3, DDOST, H6PD, ATP5MG, TFRC, DUSP14, ATP5F1A, SAFB, SPTBN1, CCDC86, EML2, QARS1, PPAN, NDRG2, EIF5B, IGSF3, L1CAM, MAOB, TXNDC5, HMCN1, NOP53, HVCN1, PRDX3, PPAT, DES, TCERG1, UQCRQ, NUCLEOLIN, LGALS3, SORD, IMP3, COQ7, AIP, PGAM1, MX1, SLC38A12, ARPC5L, NDUFS3, VAMP7, SYNJ2BP, GPR143, RDH11, PLOD3, AHCYL1, CKAP4, FBN1, CPSF6, PGRMC1, CAPN1, NTPCR, AGO1, RPN2, PABPC1, PA2G4, AK1, CALML5, RPS4X, MEMO1, GDI1, MCCC2, URB2, CUTC, IL18, NASP, GSTO1, ARHGDIA, GLTP, PTGIS, PSMB10, ERP29, ECM1, NDUFV2, QDPR, ALDH2, GIT2, NUP35, RPL13A, MCM5, ALDH7A1, MAGED2, RFC3, EEF2, TTR, ALDH9A1, BOP1, PPP2R2A, NME1-NME2, ALDH4A1, SDC1, COMMD10, TMX1, TF, UQCRC1, COPG1, ATP1B1, NUP210, AKR1B1, PGM1, DTYMK, TMED10, PITRM1, COPA, FKBP9, RBM3, JPT1, NNMT, EFHD2, RAB11FIP1, MSRB2, POLDIP2, DCK, ACTR2, APOE, GFPT1, PI4KA, KRT76, UBE2N, RLBP1, HEXA, DAD1, SRI, DCTD, CFH, LONP2, CALML3, AP2A2, RTF1, SLC25A23, COL12A1, PMPCA, ATXN10, CRABP2, ETFDH, RBM28, PSMB2, UBA1, FKBP10, PTPRE, IDH3B, BTF3, UBE4A, VDAC1, WDR12, C5, ACY1, PSME3, PDHA1, MRPL21, FN3KRP, NDUFA11, GANAB, RBM12B, S100A14, TARS1, MRPL37, GSN, CHMP1A, LARS1, HACD3, DDX21, MACROH2A2, SNRNP200, CCDC137, EMILIN1, AKR1C2, DUT, ALOX5AP, SEC11A, DCAF6, MRPS25, KDM3B, FBLN1, MYBBP1A, MAP4, SNRPD3, CAPN2, DHODH, MYL12B, YWHAB, SOX13, STK26, SYNE2, ICAM3, COL1A2, RAB2A, AFG3L2, ANKRD28, TNS1, CAT, CAMK2D, AIMP1, PRR12, RPS3, LAMB1, HEATR1, CDH19, HSPA8, EXOSC6, ANXA11, SNX8, HNRNPA3, CD14, KRT14, RAB32, RRS1, THBS2, HSPG2, ECH1, ACSL3, CPNE3, PITHD1, DBI, EPS15, RIC8A, DSG3, GTPBP1, CYB5R3, MAP1B, MAN2B1, CAPZB, MIEN1, TUBB4A, PRKAR2A, SNRPE, DPP3, ERCC2, VPS33A, LAS1L, F13A1, NIPSNAP2, PRKAR1A, IMPDH2, CLPX, SPTBN2, MSN, KLC1, TOR1AIP1, PMPCB, EMD, SDHA, LY6D, MELTF, AMDHD2, STX8, MRPL11, DMKN, ALDH1A1, SMCHD1, CD109, CTNNBL1, PEF1, RETSAT, AMBP, GALE, RIOX1, IGF2BP2, EIF2S1, CPA3, PPP2CB, RANBP2, LAD1, NHP2, ITGB1, HSPA9, COQ9, ATP6V0A1, POSTN, STOML2, PRDX1, VCAN, SNAP23, RPL31, ACAT1, TPP2, PAXX, UBE2D3, OSCP1, OAS3, ADSS2, USP14, RBMXL1, NPTN, ORM2, SNRPD1, ZZEF1, RPL30, ALDH1B1, NFS1, GLRX3, VPS4A, PNP, RPL35, GOT2, VCP, WARS2, PDPR, MRPL17, NAP1L1, SPRY4, BASP1, MYO1C, PTPRA, SON, RASA1, TPM3, EIF4A1, VPS26A, ANXA2, RRP1, CLU, ETFA, BRIX1, RENBP, IPO9, CTSG, AP1B1, ADISSP, PDCD10, ETF1, FLNA, GNAS, UBLCP1, PHLDB1, STX4, PCBP1, RAB5C, PFAS, DCPS, SEPTIN11, SERPINA1, CNDP2, SARS1, SPN, CPVL, FBLN7, PRPF3, SARDH, GLRX, MATN2, RPS10, CAST, CAPG, RPS7, TRMT11, ANK2, LMNB1, CA2, ELOC, XPNPEP3, FMR1, FAH, GNAI2, BGN, PGK1, CORO1A, FABP7, TOP2B, DHX30, JCHAIN, DSP, NUP54, CAVIN1, CDIPT, LSM6, CRTAP, LONP1, PSMA1, TIMM8B, PIP, POLR1A, HRG, LUM, DIABLO, NDUFA9, PML, ADK, FGB, PTMA, CYB5R1, MRPL4, HAGH, JUP, S100A1, SMARCA5, SFPQ, NENF, AZGP1, DHX37, LRMDA, COX7B, TMEM231, SLC30A9, CPOX, CRKL, UGDH, LRPAP1, PARP1, LSP1, TLN1, PLOD1, SORT1, CHCHD3, COL6A3, ISOC1, SLC25A3, PHGDH, C9, RPL7, GALT, NOP56, DKC1, DST, PAK1, SRSF3, HNRNPR, PSME1, NOP10, PCYT1A, CHD4, TMSB4X, PHB1, PRDX4, BCKDK, METTL9, MRPL14, TMLHE, FLNB, PTCD3, COL5A2, RNF213, ENO1, RFT1, MBLAC2, PAFAH1B3, EEF1G, PARK7, SYNGR1, MRPL15, CYRIB, TMEM160, ADH1B, RHOG, AK2, S100A8, RPL12, RAB13, SUB1, MYG1, ARPC1A, THNSL1, NT5DC3, RCL1, DDX27, CPNE1, GSTM3, DERL1, EZR, DDX10, PIGS, SLC25A13, NAA15, PFDN2, SLC67A1, STAT3, DNAJC13, VWF, TOMM40, PRR14, RPL19, PRELP, TTYH2, OAT, CRYZ, IQGAP2, EIF6, RETREG3, COX5A, UTP6, ACAD10, PNPLA6, ABLIM1, BCAM, GRK2, GTPBP4, ZNF512, POTEE, NUP88, NCSTN, KPNB1, SNX2, G6PD, HSPB1, ELOB, CHRAC1, INPP5F, OLFML3, ABHD10, MFF, HSP90AB1, INF2, AUH, KRT5, RPL10A, TUBB6, TOMM70, AKR1A1, RPS2, DLD, HADH, NOP58, KRT15, COL18A1, OSBPL10, COG6, NADK2, NDUFA13, DDX17, TNPO1, PTBP1, GRHPR, EEF1A1, SMARCC2, RPL7L1, CCDC9, SMYD5, SLC7A5, VCL, C8orf82, TOP2A, DNASE2, RCN3, GDF15, SERPINH1, HSPA5, ACTBL2, MEPCE, DCT, MVD, IGSF8, H1-5, CAPNS2, AAK1, WDR43, SLAIN2, S100A13, PLG, EPS8L2, NPM1, FGA, SPATA20, RBM17, ACTB, GLS, SACM1L, PKM, GIMAP1, S100A10, MRPL39, MLEC, CTSB, MRPL12, NNT, CLTB, TMEM205, ALOX15B, PLXNB2, MIPEP, ACADM, HLA-DRB1, RPS3A, KIFBP, HACL2, COL28A1, CD74, ATPAF2, ARHGAP45, APRT, NES, RNASEH2B, ASCC3, NIBAN2, NUCKS1, AK3, HM13, API5, TPI1, MRPL10, ITGAX, AGRN, TRAPPC3, BPHL, EFEMP1, FMNL1, MRPL24, GLUL, ACADS, MRPS23, PSPC1, PDCD6IP, SND1, RHOT1, ARHGAP1, TCIRG1, SF3A3, TBC1D4, SYMPK, IARS1
